Gene lists read by software from the paper's tables and supplementary files (Rummagene). Names were converted to human gene symbols, whatever the organism studied; row order is not kept.

Genes (56): CALD1, OLFML3, TRIR, AGPAT5, LMCD1, RPS6, APOBEC3B, SURF2, EIF4ENIF1, NRBF2, LIMD2, EEF1D, SF1, CALR, VIL1, VSIG1, GPD1L, HMGN1, GIPC1, RPS20, BTF3, GUF1, IREB2, SNRPA, ELOF1, ANXA3, GTSE1, HNRNPA2B1, SF3B4, DPYSL3, GRN, TPD52, ARF3, MRPL30, GJA1, MRPL48, MRPL52, TAGLN, PSPH, TPM1, GULP1, DNAJC3, CDC42BPG, RAB5C, COL1A1, APOL2, LYAR, MRPS7, RPL19, PRKCA, PSMD9, ASF1B, SERPINB9, C1orf52, KRI1, NUDC
Column: 42003_2020_984_MOESM4_ESM.xlsx-Down-regulated_FDR_0_05-Gene_names; 42003_2020_984_MOESM5_ESM.xlsx-List_down-regulated_FDR_0_05-Gene_names
Caption: With the strong correlation between UBE**2**  Supplementary Data 2

Genes (38): CHTF8, ISOC2, ACIN1, BANF1, RPN2, PDIA3, SRPRB, TIPIN, USP47, DPH2, KRR1, JARID2, QTRT2, PPP1CC, ATG4B, PTPRZ1, AP2S1, MTX2, PDS5B, PRR12, PRIM1, MASTL, PEX6, HNRNPK, PPP1R14B, TINAGL1, EHD4, RTN3, CAMKMT, TMT1A, WRNIP1, ZNF423, LAMTOR2, AKT2, RABEP1, PPFIA1, FAM234A, TWF1
Column: 42003_2020_984_MOESM4_ESM.xlsx-Up-regulated_FDR_0_05-Gene_names; 42003_2020_984_MOESM6_ESM.xlsx-List_up-regulated_FDR_0_05-Gene_names
Caption: With the strong correlation between UBE**2**  Supplementary Data 2

Genes (20): DPPA4, ACTB, MAP2, KCNA5, RBFOX3, KCNA3, ZNF879, GBX1, MSX1, KCNF1, HES6, SOX2, UBE2K, PCDHB15, GATA4, SYN1, POU5F1, ZFP42, NANOG, FGF5
Column: 42003_2020_984_MOESM8_ESM.xlsx-Sheet1-Supplementary_Data_6_List_of_primers_used_for_qPCR_analysis
Caption: RNA extraction and quantitative RT–PCR were performed as described in ref. **6**  Supplementary Data 6

Genes (30): HESX1, IRX5, ISLR2, H1-1, ANKRD1, ZEB1, TRPC4, MUC19, GREM1, CUZD1, LUZP2, ACOT2, MECOM, DNAJA4, LRRC34, LHX5, IRX2, SYNDIG1L, TRDN, ANXA1, WLS, BHLHE40, ZNF501, CDH6, SERPINB9, SOX21, ZNF717, GBX2, COL3A1, TNFRSF19
Column: 42003_2020_984_MOESM3_ESM.xlsx-Significant_p_0_05_FC_2-EnsemblID; 42003_2020_984_MOESM3_ESM.xlsx-Significant_p_0_05_FC_2-EnsemblID_1
Caption: shRNAs. Since we did not observe morphological differences, we analysed their transcriptome (Supplementary Data **1**)  Supplementary Data 1

Genes (28): ZNF501, TRPC4, MECOM, SOX21, SERPINB9, CUZD1, H1-1, IRX5, BHLHE40, TRDN, GBX2, ANKRD1, SYNDIG1L, ZNF717, ISLR2, LRRC34, ACOT2, DNAJA4, LHX5, HESX1, IRX2, CDH6, LUZP2, TNFRSF19, GREM1, ANXA1, WLS, ZEB1
Column: 42003_2020_984_MOESM3_ESM.xlsx-Significant_p_0_05_FC_2-Symbol
Caption: shRNAs. Since we did not observe morphological differences, we analysed their transcriptome (Supplementary Data **1**)  Supplementary Data 1

Genes (12): ANKRD1, COL3A1, GBX2, SYNDIG1L, ISLR2, MECOM, CDH6, ANXA1, WLS, GREM1, ZEB1, BHLHE40
Column: 42003_2020_984_MOESM3_ESM.xlsx-Down-regulated_p_0_05_FC_2-EnsemblID; 42003_2020_984_MOESM3_ESM.xlsx-Down-regulated_p_0_05_FC_2-EnsemblID_1
Caption: shRNAs. Since we did not observe morphological differences, we analysed their transcriptome (Supplementary Data **1**)  Supplementary Data 1

Genes (11): SYNDIG1L, MECOM, WLS, CDH6, GREM1, ISLR2, ANXA1, BHLHE40, ANKRD1, ZEB1, GBX2
Column: 42003_2020_984_MOESM3_ESM.xlsx-Down-regulated_p_0_05_FC_2-Symbol
Caption: shRNAs. Since we did not observe morphological differences, we analysed their transcriptome (Supplementary Data **1**)  Supplementary Data 1

Genes (18): IRX5, LRRC34, H1-1, MUC19, ACOT2, CUZD1, LUZP2, LHX5, SOX21, ZNF501, IRX2, TNFRSF19, TRPC4, ZNF717, TRDN, DNAJA4, SERPINB9, HESX1
Column: 42003_2020_984_MOESM3_ESM.xlsx-Up-regulated_p_0_05_FC_2-EnsemblID; 42003_2020_984_MOESM3_ESM.xlsx-Up-regulated_p_0_05_FC_2-EnsemblID_1
Caption: shRNAs. Since we did not observe morphological differences, we analysed their transcriptome (Supplementary Data **1**)  Supplementary Data 1

Genes (17): CUZD1, ZNF717, ZNF501, TRPC4, TNFRSF19, LUZP2, ACOT2, HESX1, LRRC34, DNAJA4, IRX5, SOX21, TRDN, LHX5, SERPINB9, H1-1, IRX2
Column: 42003_2020_984_MOESM3_ESM.xlsx-Up-regulated_p_0_05_FC_2-Symbol
Caption: shRNAs. Since we did not observe morphological differences, we analysed their transcriptome (Supplementary Data **1**)  Supplementary Data 1

Genes (36): ZNF559-ZNF177, CELSR1, RPF1, ZNF562, RNASE10, AGGF1, GBX1, MORC2, KCNF1, KCNA3, ZNF879, EPHX2, PER3, HES6, KIR3DL1, SWAP70, EYA1, KIR3DL3, CPEB1, SLC35E2B, SMC1B, PCDHB15, SUMO3, ZNF416, ZNF263, ZNF844, IL3RA, KLF14, ADGRB1, TICAM1, HYAL1, TEX22, KCNA5, GABRR1, ZNF274, KLHL35
Column: 42003_2020_984_MOESM7_ESM.xls-ChIP-seq_analysis-Unnamed_8
Caption: expression, we first performed chromatin immunoprecipitation-sequencing (ChIP-seq) using an antibody to H3K9me3 (Supplementary Data **5**)  Supplementary Data 5

Genes (497): ZGRF1, METTL15, RELL1, DCBLD2, MAPK10, INTS4, VPS53, CFAP43, BCAT1, LMF1, DIAPH2, MAD1L1, DENND1B, SMIM47, TRA2B, ZNF511-PRAP1, MBOAT2, MAP3K2, EXOC6B, CASK, PSTK, C1orf146, ENPP6, STAM2, GLIPR2, RYR2, LEPR, CLCN5, CCSER2, KIF1A, ARRDC2, THAP4, NOC4L, PAXX, CACNA2D4, ZFYVE16, PCDH11X, DLEC1, SH3TC2, MYO10, TMEM132B, TMEM163, CCDC200, EXOC6, SNX8, AGFG1, CCDC91, KDM3B, FRY, CELF2, DNAJC25-GNG10, ECPAS, NCK1, TBCA, GJB7, PRDM16, CDH23, ESM1, KCNA1, ELOA2, PDE4D, ARHGAP21, CEP72, LRBA, HS2ST1, PEAK1, SLC25A12, CCDC158, GEMIN4, PLEKHA7, CLCN3, URI1, SMAD2, RNF169, CEP97, ARID4B, PTPN13, SIL1, FAM13B, NFIC, MAGI3, ZNF254, PRKAR2B, ZNF611, SMC1B, KDM5A, LRIG1, TMEM18, BNIP3L, MCF2L, BAHCC1, KRABD4, DPEP1, SNX25, LCN8, CAPN5, SMYD3, ACOT7, GMEB2, QTMAN, CMC1, BRF1, WDFY2, EIF4G3, MUC12, MEGF6, AHI1, AMER2, ATG10, DOCK3, ZC3H12B, CAMSAP1, RFX7, L1TD1, RAB3IP, EPHX2, FNIP2, FNBP1L, ABHD3, APLP2, COL4A5, CCDC87, PLXNB2, LRCOL1, SLC7A10, GLUD1, CLDN4, PHIP, MYO5C, FBXL20, ASTN2, STK33, TMEM138, PRICKLE2, PRKCB, EHMT1, LIN28B, DDC, NPAT, AFF1, ADAMTS13, CFAP251, FERRY3, SNX9, STIP1, DOCK1, ABHD6, SMOC2, GALNT2, MSH2, MYH9, XRCC6, LTV1, SRP9, HTR7, FKTN, PDZK1IP1, FAM234B, ANK2, ADGRA1, SLC38A9, SSBP2, ZNF407, PAWR, HSD17B7, RAB3GAP1, ATP11A, NEUROG1, PRPF31, C1orf159, DLC1, F8A1, RBM6, SLC66A2, EML1, LYPD8, PPP2R5E, HPCAL1, STK3, SSC5D, AASDH, CHD6, PDXDC1, LRRC27, SDHA, PGAP1, KATNAL1, BCKDHB, SLC13A3, PPDPF, WDPCP, PALM, UBR3, AFAP1, ZNF416, TDRD5, HSPA1B, PTPN2, YTHDF3, CNBD2, SELENOI, KREMEN1, PRKCA, STX17, PDCD6, COPG2, NGEF, VAPB, ME3, VRK2, U2SURP, MTA3, AKAP10, C2CD4C, PCP4L1, EXD3, ERBIN, HOOK3, UBR5, TMEM45B, ALDH9A1, WNT7B, PAMR1, SERINC2, TSPAN18, MRPL13, HSPBAP1, CCDC63, BTNL9, LDLRAP1, PDE11A, TICAM1, NCAN, TULP4, PIPOX, OCLN, ZNF879, CTNNA1, PER3, KLF14, CFAP61, ACTR3C, LRIG3, GREM1, EPB41L5, KCNF1, EXOC2, NKIRAS1, SCAMP1, SPATS2, PEX26, PLCL1, GRIP1, DCTN4, SOWAHA, RABGAP1, PKP3, MCM10, ANKRD28, RANBP17, RHEX, RC3H2, NXN, PRDM15, IGF2BP3, GPATCH2, LIAT1, NPLOC4, TRIM24, ALMS1, LOC105370092, CNTNAP2, CELSR1, HFM1, DENND1A, UBE2E1, GNGT1, COL11A1, SELENOF, SYNRG, TP73, ENPP5, ARHGAP5, RPS6KA2, XRCC4, YWHAE, MARCHF1, GSK3B, SLC36A4, PRKN, ADGRV1, COX4I1, TTC27, SCAI, DYNC2I1, EYA1, AIFM3, FUT8, ACSBG2, MSANTD3-TMEFF1, PCBP3, CD2AP, MUC3A, OPALIN, CEP57, ZNF317, SIPA1L3, SLC35F2, MACF1, CDC123, CACNA1D, NXPH2, SMAD6, SPRED2, MUC2, OTUD7A, HES6, NCKAP5, SPTBN1, SERHL2, F7, UTRN, SUCO, ANKIB1, FER, UBR1, CUBN, PEX13, SPTB, SV2C, ZNF562, RAD54L2, ADORA1, GPAT4, LONP1, ESF1, ZNF559-ZNF177, KCNMA1, TMEM255B, TENM2, PCSK6, ZIK1, RASGEF1B, ST3GAL3, SNAPC3, SH3D19, IFT81, VANGL1, SHE, SSBP3, PTPRN2, COL4A2, ARHGAP39, FAM135B, CSTPP1, AKAP9, ENAH, NLN, VWA8, RBMS1, PRKG1, NEK1, CENPO, PLEKHH2, MYT1, TEX22, AKAP8, CDHR2, POLDIP3, ZNF680, YBEY, C17orf67, FOXN3, MAN2A1, MGAT5, ADAM10, KIR3DL1, DLL3, MAPK8IP3, COL23A1, AOPEP, DACT3, ZNF708, BMPR2, ZNF844, PPM1H, CFAP46, KCNA5, RMDN2, FGD4, GPD2, ZFP90, TDP1, MIGA1, PRRC2C, DNAJC13, RPH3AL, ESCO1, FBXL4, UVRAG, ONECUT3, TXNDC15, NCOA3, MROH8, FAM13A, SDF2, DYNC2H1, MELK, FBRSL1, ADGRB1, POMK, INTS9, MICU1, DNAJC10, ANKHD1-EIF4EBP3, SLC35E2B, MINPP1, CDH8, SLC15A1, PPARD, GSE1, KCNA3, NDUFA10, KPNA1, PPP2R2C, TPRKB, HACE1, JAKMIP1, MAP4, SCN8A, IL3RA, PRKCZ, FAM20C, WDR20, SORCS1, FBXW11, SMOC1, MOB3B, KIR3DL3, WASF3, MESD, B4GALNT2, ZNF525, SLC25A13, PKIB, ISLR2, ELP4, ERICH1, FAM20B, ZSWIM5, NCAPD3, PJA2, WDTC1, XKR6, NOPCHAP1, FAM227B, P2RX2, CDK17, TMEM114, KLHL35, SPESP1, SCFD2, LCOR, CLIC4, GNG4, ESR2, ITIH6, ABI2, MUC4, CREBL2, EFCAB5, MARCHF8, SLC25A18, ATP9B, GKAP1, SMAP1, PEX5, KLHL27, BRWD1, MPPED1, PAK2, POFUT2, ASIP, CDK14, CADPS2, UBR2, BACH2, GBX1, ZNF236, CUL3, TOM1L2, NKAIN3, DTNA, WWP1, ANKAR, MOK, NEDD4L
Column: 42003_2020_984_MOESM7_ESM.xls-1_5-fold_significantenrichment-Unnamed_8
Caption: expression, we first performed chromatin immunoprecipitation-sequencing (ChIP-seq) using an antibody to H3K9me3 (Supplementary Data **5**)  Supplementary Data 5

Paper: PMC7248108
